Paper: PMC7705673
Source: Rummagene, which extracts columns of genes from supplementary tables. Genes are given as human symbols even where the study used another organism, and not in the table's order.

Column: 41597_2020_Article_761.nxml--kinase
Caption: breakpoint in different cancer cell line models, regardless of the cancer type context (Table **2**)  KuNG FU kinase breakpoint sitesBRD4ROS1METRAF1FGFR2FGFR3NTRK1NTRK3TYK2ABL1ALKBRAFFGFR1IGF1RPDGFRARET
Genes (16): ABL1, ALK, BRAF, BRD4, FGFR1, FGFR2, FGFR3, IGF1R, MET, NTRK1, NTRK3, PDGFRA, RAF1, RET, ROS1, TYK2
